Paper: PMC5783596
Gene lists read by software from the paper's tables and supplementary files (Rummagene). Names were converted to human gene symbols, whatever the organism studied; row order is not kept.

Column: or-39-01-0138.nxml--Target
Caption: β-actin. The specific primers were synthesized and purified by Invitrogen and are listed in **Table II**  Sequences of the primers used in the real-time qPCR experimentsE-cadherinClaudin-1IL-8SnailP2Y1P2Y2P2Y4P2Y6P2Y11P2Y12P2Y13P2Y14β-actin
Genes (7): P2RY1, P2RY12, P2RY13, P2RY14, P2RY2, P2RY4, P2RY6
